Paper: PMC10602854
Source: Rummagene, which extracts columns of genes from supplementary tables. Genes are given as human symbols even where the study used another organism, and not in the table's order.

Column: 41590_2023_1641_MOESM8_ESM.xlsx-Fig7D-Unnamed_0
Caption: **Source data**  Statistical source data
Genes (65): ARID5A ATP2B4 BCL3 BCL6 CD53 CXCR4 DAZAP2 DDIT4 DDX39B EIF3B ENO1 FURIN GBP2 GIMAP4 GIMAP6 HIVEP2 HSP90AB1 IFI16 IKZF1 IKZF3 IL2RB IL32 ITK JAK3 JUNB KDSR LAG3 LUZP1 MAT2A MBP MT-ND1 MT-ND2 MT-ND4L MTHFD1L MTHFD2 MYC NCK2 NHP2 PCBP1 PDK1 PIK3AP1 PIM1 PIM2 PLAC8 POLD2 PRF1 PTPRC RAC2 RACK1 RAPGEF6 RNF213 SBNO2 SLC7A5 SOCS1 SOCS3 SREBF2 SRM STAT3 STOM SYNE2 TMSB4X TNFAIP3 UBB ZFP36L1 ZNRF1

Column: 41590_2023_1641_MOESM12_ESM.xlsx-ED_Fig4b-TF; 41590_2023_1641_MOESM12_ESM.xlsx-ED_Fig4c-TF; 41590_2023_1641_MOESM12_ESM.xlsx-ED_Fig4d-TF; 41590_2023_1641_MOESM6_ESM.xlsx-Fig4c-TF
Caption: **Source data**  Statistical source data
Genes (553): ALX3 ARGFX ARNT2 ASCL1 ATF2 ATF3 ATF4 ATF6 ATF7 ATOH7 BACH1 BACH2 BARHL1 BARHL2 BARX1 BARX2 BATF BATF3 BCL6 BCL6B BHLHE22 BHLHE23 BHLHE40 BHLHE41 BSX CDX1 CDX2 CDX4 CEBPA CEBPB CEBPD CEBPE CEBPG CENPB CLOCK CREB1 CREB3 CREB3L1 CREB3L4 CREM CTCF CTCFL CUX1 CUX2 DBP DLX5 DLX6 DMRT3 DMRTA2 DMRTC2 DPRX DRGX DUX4 DUXA E2F1 E2F2 E2F3 E2F4 E2F6 E2F7 E2F8 EBF1 EBF3 EGR1 EGR2 EGR3 EGR4 EHF ELF1 ELF2 ELF3 ELF4 ELF5 ELK1 ELK3 ELK4 EMX1 EMX2 EN1 EN2 EOMES ERF ERG ESR1 ESR2 ESRRA ESRRB ESX1 ETS1 ETS2 ETV1 ETV2 ETV3 ETV4 ETV5 ETV6 EVX1 EVX2 FERD3L FEV FIGLA FLI1 FOS FOSL1 FOSL2 FOXA1 FOXA2 FOXA3 FOXB1 FOXC1 FOXC2 FOXD1 FOXD2 FOXE1 FOXF2 FOXG1 FOXH1 FOXI1 FOXK1 FOXK2 FOXL1 FOXN3 FOXO3 FOXO4 FOXO6 FOXP1 FOXP2 FOXP3 GABPA GATA1 GATA2 GATA3 GATA4 GATA5 GATA6 GBX1 GBX2 GCM1 GCM2 GFI1 GLI2 GLI3 GLIS1 GLIS2 GLIS3 GMEB2 GRHL1 GRHL2 GSC GSC2 GSX1 GSX2 HAND2 HES1 HES2 HES5 HES6 HES7 HESX1 HEY1 HEY2 HIC2 HIF1A HINFP HLF HMBOX1 HNF1A HNF1B HNF4A HNF4G HOXA1 HOXA10 HOXA13 HOXA2 HOXA4 HOXA5 HOXA6 HOXA7 HOXA9 HOXB13 HOXB2 HOXB3 HOXB4 HOXB5 HOXB6 HOXB7 HOXB8 HOXB9 HOXC10 HOXC11 HOXC12 HOXC13 HOXC4 HOXC8 HOXC9 HOXD10 HOXD11 HOXD12 HOXD13 HOXD3 HOXD4 HOXD8 HOXD9 HSF1 HSF2 HSF4 IKZF1 INSM1 IRF1 IRF2 IRF3 IRF4 IRF5 IRF6 IRF7 IRF8 IRF9 ISL2 ISX JDP2 JUN JUNB JUND KLF10 KLF11 KLF13 KLF14 KLF15 KLF16 KLF17 KLF2 KLF3 KLF4 KLF5 KLF6 KLF9 LBX1 LBX2 LEF1 LHX1 LHX2 LHX5 LHX6 LHX9 LMX1A LMX1B MAF MAFA MAFF MAFG MAFK MAX MAZ MEF2A MEF2B MEF2C MEF2D MEIS1 MEIS2 MEIS3 MEOX1 MEOX2 MGA MITF MIXL1 MLX MLXIPL MNT MNX1 MSANTD3 MSC MSGN1 MSX1 MSX2 MTF1 MXI1 MYB MYBL1 MYBL2 MYC MYCN MYF5 MYF6 MYOD1 MYOG MZF1 NEUROD1 NEUROD2 NEUROG1 NEUROG2 NFATC2 NFATC3 NFATC4 NFE2 NFE2L1 NFIA NFIB NFIC NFIL3 NFIX NFKB1 NFKB2 NFYA NFYB NFYC NHLH1 NHLH2 NKX2-2 NKX2-3 NKX2-5 NKX2-8 NKX6-1 NKX6-2 NKX6-3 NOTO NR1D1 NR1D2 NR1H4 NR1I2 NR1I3 NR2C1 NR2C2 NR2F1 NR2F2 NR3C1 NR3C2 NR4A1 NR4A2 NR5A1 NR6A1 NRF1 NRL OLIG1 OLIG2 OLIG3 ONECUT1 ONECUT2 ONECUT3 OSR1 OSR2 OTX1 OTX2 OVOL1 OVOL2 PAX1 PAX3 PAX4 PAX5 PAX6 PAX7 PAX9 PBX1 PBX2 PBX3 PDX1 PHOX2A PHOX2B PITX1 PITX2 PITX3 PKNOX1 PKNOX2 PLAG1 PLAGL2 POU1F1 POU2F1 POU2F2 POU2F3 POU3F1 POU3F2 POU3F3 POU3F4 POU4F1 POU4F2 POU4F3 POU5F1 POU5F1B POU6F1 POU6F2 PPARD PPARG PRDM1 PRDM4 PROP1 PROX1 PRRX1 PRRX2 RARA RAX RAX2 RBPJ REL RELA RELB REST RFX1 RFX2 RFX3 RFX4 RFX5 RFX7 RHOXF1 RORA RORB RORC RREB1 RUNX2 RUNX3 RXRB RXRG SCRT1 SCRT2 SHOX SIX1 SIX2 SMAD3 SMAD5 SNAI1 SNAI2 SNAI3 SOHLH2 SOX10 SOX12 SOX13 SOX14 SOX15 SOX18 SOX2 SOX21 SOX4 SOX8 SOX9 SP1 SP2 SP3 SP4 SP8 SP9 SPDEF SPI1 SPIB SPIC SREBF1 SREBF2 SRF SRY STAT1 STAT3 TBR1 TBX1 TBX15 TBX18 TBX19 TBX2 TBX20 TBX21 TBX3 TBX4 TBX5 TBX6 TBXT TCF3 TCF4 TCF7 TCF7L1 TCF7L2 TCFL5 TEAD1 TEAD2 TEAD3 TEAD4 TEF TFAP2A TFAP2B TFAP2C TFAP2E TFAP4 TFCP2 TFDP1 TFE3 TFEB TFEC TGIF1 TGIF2 TGIF2LX TGIF2LY THAP1 THAP11 THRB TLX2 TP53 TP63 TP73 TWIST1 UNCX USF1 USF2 VAX1 VAX2 VDR VENTX VEZF1 VSX1 VSX2 XBP1 YY1 YY2 ZBED1 ZBTB12 ZBTB14 ZBTB18 ZBTB26 ZBTB32 ZBTB33 ZBTB6 ZBTB7A ZBTB7B ZBTB7C ZEB1 ZFP42 ZFP57 ZIC1 ZIC3 ZIC4 ZIC5 ZKSCAN1 ZKSCAN5 ZNF135 ZNF136 ZNF140 ZNF143 ZNF148 ZNF16 ZNF24 ZNF263 ZNF274 ZNF282 ZNF317 ZNF341 ZNF354C ZNF382 ZNF384 ZNF410 ZNF449 ZNF460 ZNF528 ZNF652 ZNF682 ZNF684 ZNF740 ZNF75D ZSCAN29 ZSCAN4

Column: 41590_2023_1641_MOESM12_ESM.xlsx-ED_Fig4b-delabel
Caption: **Source data**  Statistical source data
Genes (70): ATF2 ATF3 ATF7 BACH1 BACH2 BATF BATF3 CREB1 CREM EGR1 EGR3 EHF ELF1 ELF3 EOMES ERF ERG ETS1 ETV1 ETV2 ETV4 ETV5 ETV6 FOS FOSL1 FOSL2 GABPA HOXA4 IKZF1 IRF1 IRF2 IRF3 IRF4 IRF5 IRF7 IRF8 IRF9 JDP2 JUN JUNB JUND KLF14 KLF16 LEF1 MAFK MGA NFE2 NFE2L1 RFX1 RFX2 RFX5 RUNX2 RUNX3 SP4 SPIB TBR1 TBX1 TBX15 TBX18 TBX2 TBX20 TBX21 TBX3 TBX4 TBX5 TBX6 TCF7 TCF7L1 TCF7L2 ZNF148

Column: 41590_2023_1641_MOESM12_ESM.xlsx-ED_Fig4c-delabel
Caption: **Source data**  Statistical source data
Genes (35): ATF2 ATF3 ATF7 BACH1 BACH2 BATF BATF3 CREB1 CREM EHF ELF3 EOMES ETV1 FOS FOSL1 FOSL2 GABPA IRF4 IRF8 IRF9 JDP2 JUN JUNB JUND NFE2 NFE2L1 REL RELA RUNX2 RUNX3 TBR1 TBX1 TBX2 TBX20 TBX21

Column: 41590_2023_1641_MOESM12_ESM.xlsx-ED_Fig4d-delabel
Caption: **Source data**  Statistical source data
Genes (88): ATF2 ATF3 ATF7 BACH1 BACH2 BATF BATF3 CREB1 CREM E2F6 EGR1 EGR2 EGR3 EGR4 EHF ELF1 ELF3 ELF5 ELK1 ELK4 EOMES ERF ERG ETS1 ETS2 ETV1 ETV2 ETV3 ETV4 ETV5 ETV6 FEV FLI1 FOS FOSL1 FOSL2 GABPA HES1 HINFP IKZF1 JDP2 JUNB JUND KLF10 KLF11 KLF14 KLF15 KLF16 KLF2 KLF3 KLF4 KLF5 KLF6 KLF9 MGA NFE2 NFYB NRF1 REL RELA RFX2 RFX5 SP1 SP2 SP3 SP4 SP8 SP9 SPIB TBR1 TBX1 TBX15 TBX18 TBX2 TBX20 TBX21 TBX3 TBX4 TBX5 TBX6 TCFL5 TFDP1 ZBTB14 ZBTB7A ZIC5 ZNF148 ZNF682 ZNF740

Column: 41590_2023_1641_MOESM9_ESM.xlsx-Fig8C-Unnamed_0
Caption: **Source data**  Statistical source data
Genes (111): ADGRE5 AHR AOAH APOL6 ATAD3A ATAD3B B3GALT6 BCL2 BCL2A1 BHLHE40 BTG1 CCL3 CCL3L1 CCL4 CCL4L2 CD52 CD69 CHSY1 CISH CREM CRTAM CTPS1 CXCR4 DDX21 DPH2 DUSP5 EBNA1BP2 EFHD2 EGR2 ENO1 EPB41 FUBP1 GADD45A GBP1 GBP2 GBP4 GBP5 GNL2 HSP90AB1 IFNG IL16 IL2RB IRF1 IRF4 IRF8 JUND KDM6B KLF6 KLHL21 KLRD1 LAPTM5 LCK LCP2 LDLRAP1 MAN1C1 MAT2A MRTO4 MT-ND1 MTHFD2 MYC NAMPT NFKB1 NFKBIA NFKBID NOC2L NOL9 NR4A1 NR4A2 NR4A3 NUDC PHF20L1 PIK3CD PIM3 PPIA PRDX1 PRNP RACK1 RCAN3 REL RGCC SERBP1 SFPQ SH3BGRL3 SLAMF1 SLC25A33 SLC7A1 SLC7A5 SOCS1 SOCS3 SPEN SPRY1 SRGN SRM STAT1 STAT3 STAT5A TFRC TMSB4X TNF TNFRSF1B TNFRSF9 TNFSF14 TRAF1 XBP1 XCL1 XCL2 YARS1 YRDC ZEB2 ZFP36L1 ZNF593

Column: 41590_2023_1641_MOESM6_ESM.xlsx-Fig4a-Unnamed_0
Caption: **Source data**  Statistical source data
Genes (34): ABCD2 AFF3 AOAH ARHGAP32 CENPK CNOT6L CPQ DACH1 FAM13A HIF1A INPP4B KANK1 MBNL1 MDFIC NRCAM PABPC1 PDCD4 PDE4D PDE7B PLCB1 PLCG2 PYHIN1 RNF125 SAMD12 SESN3 SLFN12L SORCS3 STAT4 TAFA1 TENM1 TNFAIP3 TOX TSHZ2 UBE2E2

Column: 41590_2023_1641_MOESM6_ESM.xlsx-Fig4c-delabel
Caption: **Source data**  Statistical source data
Genes (25): ATF3 ATF7 BATF BATF3 CREB1 CREM ETV1 ETV2 IKZF1 IRF4 IRF7 IRF8 KLF14 KLF2 KLF3 NFATC3 NFATC4 RELA SOX10 SOX4 SP1 SP4 SP9 SPIB TCFL5

Column: 41590_2023_1641_MOESM3_ESM.xlsx-Supp_Table_2_-_NaCD8_DEGs-Unnamed_7
Caption: deep multi-omic analysis of T cells isolated from the peripheral blood of pediatric (aged **1**)  Supplementary Tables 1–5
Genes (919): A2M AAK1 ABCB1 ABCC1 ABCD2 ABHD17B ABHD2 ABI1 ABLIM1 ABTB3 ACAP2 ACTB ACTN1 ACTN4 ACVR1 ADAM10 ADAM12 ADAM19 ADAMTS6 ADCY9 ADGRE5 ADGRG5 ADIPOR2 ADK AFF1 AFF3 AGAP1 AGO4 AGPAT4 AGTPBP1 AHNAK AK5 AKAP13 AKAP7 AKNA AKT3 ALCAM ALPK1 AMMECR1 ANK1 ANK3 ANKH ANKRD12 ANKRD27 ANKRD28 ANO6 ANTXR2 ANXA1 AOAH APBA2 APBB1IP APMAP APP ARAP2 ARHGAP10 ARHGAP15 ARHGAP25 ARHGAP26 ARHGAP32 ARHGAP35 ARHGEF18 ARHGEF3 ARHGEF7 ARID1B ARID4B ARID5B ARL15 ARL4C ARPC2 ARRDC3 ATF7IP ATF7IP2 ATG16L1 ATG2A ATM ATP10A ATP1B3 ATP2B1 ATP2B4 ATP8B4 ATXN1 ATXN7L1 AUTS2 AXIN1 B2M B4GALT1 B4GALT5 BACH2 BAZ2B BCAS3 BCAS4 BCL11B BCL2 BCR BICDL1 BLK BLTP1 BMAL1 BMP2K BMPR1A BORCS5 BRAF BRD1 BRD7 BTBD9 BTG1 BTG2 C12orf75 C1GALT1 C1orf21 CA6 CACHD1 CALM1 CAMK2D CAMK4 CAMKMT CAPN2 CARD11 CARMIL1 CASK CASP8 CAST CATSPERB CBFA2T2 CBLB CCDC141 CCDC50 CCL5 CCND3 CCR6 CCR7 CCSER2 CD2 CD226 CD247 CD28 CD300A CD55 CD58 CD69 CD7 CD74 CD81 CD84 CD8B CD96 CD99 CDC14A CDC42SE2 CDK17 CDK6 CDYL2 CEACAM21 CELF2 CEMIP2 CENPK CEP128 CEP78 CEP85L CERK CERS6 CFLAR CHD1 CHD7 CHD9 CHMP7 CHPT1 CHST11 CLASP1 CLASP2 CLDND1 CLEC2B CLIP4 CMC1 CMIP CMSS1 CMTM8 CNKSR2 CNOT6L CNST COLQ CPNE8 CR1 CRIM1 CRLF3 CRTC3 CRY1 CRYBG1 CSGALNACT1 CSNK1D CSNK1G3 CST7 CTDP1 CTSC CTSW CUL3 CXCR4 CYBA CYFIP2 CYRIA CYRIB DAAM1 DENND1B DENND4C DENND5A DGKA DGKD DGKH DHRS3 DIAPH1 DIAPH2 DIP2B DISC1 DLEU7 DLG2 DNAJA1 DNAJB6 DNAJC1 DOCK10 DOCK9 DPP4 DST DTHD1 DUSP1 DUSP2 DYNLT1 DYSF E2F3 ECPAS EDA EEF1A1 EEF1B2 EEIG1 EIF3A EIF4A1 EIF4E3 EIF4G3 ELL2 ELMO1 ELOVL5 EMB EML4 EPHA4 EPS15 ERC1 ERCC6L2 ERGIC1 ERN1 ESR1 ESR2 ESYT2 ETV6 EVA1C EVL EZR FAAH2 FAM117B FAM13A FAM153A FAM177A1 FAM53B FBXO34 FBXW7 FCMR FCRL3 FCRL6 FGFBP2 FHIT FKBP5 FLNA FLNB FMN1 FMNL1 FNBP1 FNDC3B FOSB FOSL2 FOXO1 FOXO3 FOXP1 FRY FTH1 FUT8 FYB1 FYN GAB3 GALC GALM GALNT10 GALNT3 GAS7 GATA3 GBP5 GFPT1 GLCCI1 GLIS3 GLS GNA13 GNAQ GNB1 GNG2 GNLY GNPTAB GOLGA4 GOLGB1 GPCPD1 GPHN GPR155 GPR171 GPR174 GPR183 GPR65 GPRIN3 GRAMD1A GRAP2 GRIP1 GRK5 GSE1 GSPT1 GZMA GZMH GZMK GZMM H3-3B HCST HDAC9 HELZ HHAT HIF1A HIP1 HIPK2 HIVEP1 HIVEP2 HIVEP3 HLA-A HLA-B HLA-C HLA-DPB1 HLA-DRB1 HLA-E HSP90AA1 ICA1L ID2 IDI1 IER2 IFI16 IFNGR1 IGF1R IGF2R IKZF1 IKZF2 IKZF3 IL10RA IL12RB2 IL18R1 IL18RAP IL21R IL23R IL26 IL2RB IL32 IL6ST IL7R IMMP2L INPP4B INPP5D IPCEF1 IQGAP1 IQGAP2 IRF1 ITCH ITGA4 ITGA6 ITGAL ITGAM ITGB1 ITGB2 ITK ITPKB ITPR2 JAK2 JAKMIP2 JAML JARID2 JAZF1 JUN JUNB KANK1 KANSL1 KAT2B KAT6B KCNQ1 KCNQ5 KIAA0825 KIF13B KIF1B KIF21A KIF5C KLF12 KLF3 KLF6 KLF7 KLHL2 KLRB1 KLRC2 KLRC3 KLRD1 KLRF1 KLRG1 KLRK1 KMT2C KMT2E LATS2 LCLAT1 LCORL LCP1 LCP2 LDHB LDLRAD4 LEF1 LEPROTL1 LITAF LLGL2 LNPEP LPCAT1 LPGAT1 LPIN2 LPP LRIG1 LRRC7 LRRC8C LRRFIP1 LRRN3 LTB LUZP1 LYN LYST MACF1 MAL MAML2 MAML3 MAN1A1 MAN1C1 MAN2A1 MAP3K1 MAP3K4 MAP3K5 MAP3K8 MAP4 MAP4K4 MAP4K5 MAPK1 MAPKAPK2 MAST4 MBNL2 MBP MCC MCOLN2 MCTP2 MCUB MDFIC ME1 MECP2 MEF2A MGAT4A MGAT5 MICAL2 MICU3 MINDY2 MLLT3 MSN MT-ATP6 MT-ATP8 MT-CO1 MT-CO2 MT-CO3 MT-CYB MT-ND1 MT-ND2 MT-ND3 MT-ND5 MTFR1 MTSS1 MVB12B MYBL1 MYH9 MYO1D MYO1F MYO5A MYO6 N4BP2 NAA16 NAA50 NAALADL2 NBEA NCALD NCK2 NCOA1 NCOA2 NCOA3 NCOA7 NDFIP1 NEK7 NELL2 NEO1 NFAT5 NFATC2 NFE2L2 NFKB1 NFKBIA NFKBIZ NHERF1 NIBAN1 NIN NIPAL3 NKG7 NPC1 NR1D2 NR3C1 NR3C2 NR4A2 NRCAM NRIP1 NSD3 NSF NUCB2 ODF2L OGDH OPTN OSBPL3 OTULINL OXNAD1 P2RY8 PABPC1 PACS1 PAG1 PAM PARP8 PATJ PBXIP1 PCED1B PCNX1 PCNX2 PCSK5 PDCD4 PDE3B PDE4B PDE4D PDE7A PDE8A PDGFD PDK1 PDZD8 PECAM1 PELI2 PFN1 PGGHG PHACTR2 PHF14 PHF20 PHF21A PHF3 PHTF2 PICALM PIK3AP1 PIK3CA PIK3CD PIK3IP1 PIK3R1 PIP4K2A PITPNC1 PITPNM2 PKIA PLAG1 PLCB1 PLCL1 PLD1 PLEK PLEKHA2 PLEKHA5 PLPP1 PLXND1 PPM1L PPP1CB PPP1R12A PPP1R12B PPP1R16B PPP2R2B PPP2R5A PPP2R5C PPP3CA PPP3CC PRAG1 PREPL PREX1 PRF1 PRKACB PRKAR2A PRKCA PRKCB PRKCE PRKCH PRKCQ PRKN PRKX PRMT2 PRR5L PSIP1 PSMA1 PSME4 PTGDR PTMA PTPN12 PTPN2 PTPN22 PTPN4 PTPRC PTPRJ PTPRK PTPRM PYHIN1 PZP QKI QTMAN RAB18 RAB27A RAB3GAP1 RAB43 RAB6A RAB8B RABGAP1L RABGEF1 RALGPS2 RAP1GAP2 RAP1GDS1 RAPGEF1 RAPGEF2 RAPGEF6 RASA2 RASGRF2 RASSF1 RBL2 RBM26 RBM39 RBMS1 RCAN3 REL RELB RETREG1 REV3L RHOH RIC1 RNF115 RNF125 RNF144A RNF149 RNF157 RNF19A RNF213 RNF38 ROBO1 RORA RPL10 RPL10A RPL13 RPL18 RPL21 RPL23A RPL29 RPL30 RPL32 RPL34 RPL37 RPL37A RPL39 RPL5 RPL9 RPLP1 RPS12 RPS16 RPS17 RPS18 RPS19 RPS2 RPS21 RPS23 RPS25 RPS27A RPS3A RPS6 RPS6KA3 RPS6KA5 RPS7 RPS8 RPS9 RRAS2 RTKN2 RTN4 RUFY3 RUNX1 RUNX2 RUNX3 RYBP S100A4 SACM1L SAMD12 SAMD3 SAMHD1 SAMSN1 SARAF SAT1 SATB1 SBF2 SCART1 SCFD2 SCML1 SELL SEMA4D SENP7 SEPTIN6 SEPTIN7 SERINC5 SESN3 SESTD1 SETBP1 SF1 SGCD SGTB SH3KBP1 SH3RF3 SIK3 SIPA1L1 SIPA1L2 SKAP2 SKI SKP1 SLAMF1 SLAMF6 SLAMF7 SLC12A6 SLC16A10 SLC20A1 SLC25A13 SLC2A3 SLC38A1 SLC4A10 SLC4A4 SLC4A7 SLC7A6 SLCO3A1 SLF1 SLFN12L SMAD3 SMAP2 SMARCA2 SMC4 SMCHD1 SND1 SNED1 SNTB1 SNTG2 SNX9 SORL1 SOS2 SP140 SPAG9 SPECC1 SPIDR SPOCK2 SPON1 SPOPL SRGN SRPK2 SRSF7 SSBP2 ST6GAL1 ST6GALNAC3 ST8SIA1 ST8SIA4 STAM STAT1 STAT4 STK10 STK39 STK4 STT3B SUCLG2 SUCO SUPT3H SURF4 SUSD1 SUSD6 SVIL SYAP1 SYNE1 SYNE2 SYTL2 SYTL3 TAB2 TACC1 TAF4B TAFA1 TAFA2 TAGAP TANC2 TANK TAOK3 TAPBP TBC1D19 TBC1D4 TBC1D5 TBK1 TBL1X TC2N TCF12 TCF7 TCP11L2 TENM1 TENT4B TENT5C TESPA1 TFDP2 TGFB1 TGFBR2 TGFBR3 THEM4 THEMIS TIGIT TIPARP TLE1 TLE4 TMEM117 TMEM123 TMEM131L TMEM181 TMEM243 TMEM245 TMEM263 TMEM71 TMSB4X TMX4 TNFAIP3 TNFAIP8 TNFRSF1B TNIK TNKS2 TOX TPD52 TPK1 TPP2 TPRG1 TPST1 TPST2 TRABD2A TRAF3IP3 TRAPPC10 TRERF1 TRIO TRPS1 TSC22D2 TSHZ2 TSPAN14 TSPAN5 TTC28 TTC39C TTN TUBA1A TULP4 TXK TXNDC11 TXNIP UBA6 UBAC2 UBASH3B UBE2E2 UBR2 USP12 USP25 USP28 USP36 USP6NL UST UTRN UVRAG UXS1 VAV3 VCL VMP1 VOPP1 VPS13C VPS37B WDFY1 WDFY2 WDR26 WIPF1 WNK1 WWOX YES1 YLPM1 YPEL2 YWHAB YWHAZ ZBTB1 ZBTB16 ZBTB20 ZBTB38 ZC3H12D ZDBF2 ZEB1 ZEB2 ZFP36L2 ZFPM1 ZNF101 ZNF331 ZNF609 ZNF683 ZNF831 ZNRF2 ZSWIM6

Column: 41590_2023_1641_MOESM3_ESM.xlsx-Supp_Table_5_-_Taqman_Probes-Supplemental_Table_5_Taqman_probe_sets
Caption: deep multi-omic analysis of T cells isolated from the peripheral blood of pediatric (aged **1**)  Supplementary Tables 1–5
Genes (11): CPQ GNG4 IL21R KLRC2 MME RPLP0 SOX4 STAT4 TOX ZBTB16 ZNF683
